Paper: PMC9523997
Gene lists read by software from the paper's tables and supplementary files (Rummagene). Names were converted to human gene symbols, whatever the organism studied; row order is not kept.

Column: 13059_2022_2776_MOESM1_ESM.xlsx-Sheet1-Alternate_ID
Caption: As a chromatin-bound, multi-protein complex, the BAP**1**  Additional file 1: Table S1. Mass spectrometry results for GFP-tagged MBD5 and MBD6 purification from HEK293T cells
Genes (82): RPS8, DDX3X, KPNA2, SF3B3, KRT17, WDR5, HNRNPL, HBG1, RPS4X, DNAJA2, INTS1, XRN2, CARMIL2, MORF4L2, CCT5, SNU13, SKP1, KDM1B, LBR, TOP2A, MBD5, DDX17, CFL1, DPY30, BAP1, TXN, DCD, JUP, HCFC1, LYAR, H4C1, HNRNPD, DDX5, SNRPA1, SERBP1, PPIA, DDX18, YWHAE, RPS16, XRCC6, SLC25A5, ASXL1, HP1BP3, MBD6, RCC1, KHSRP, SRSF3, MORF4L1, ILF3, PRKDC, NPM1, FASN, EMSY, FOXK1, FOXK2, OGT, RBM14, MAT2B, KRT16, ASXL2, H1-10, PARP1, DNAJA1, RCC2, DYNLL1, RPS3, TMPO, MYBBP1A, PHGDH, RPS25, SRSF1, H2BC12, RPS3A, PCBP1, HNRNPH1, CCT7, HNRNPR, AURKB, PCBP2, DSG1, PSMC3IP, SNRPD3

Column: 13059_2022_2776_MOESM3_ESM.xlsx-Sheet1-Alternate_ID
Caption: addition, a similar protein-protein interaction was observed between endogenous MBD5, MBD6, and ASXL2 or ASXL**3**  Additional file 3: Table S2. Mass spectrometry results for GFP-tagged PHD fingers of ASXL1-3 purification from HEK293T cells
Genes (243): UBA1, TUBA1B, HNRNPU, CCT4, USP11, PKM, EFTUD2, PRSS1, NDUFS1, NDUFV1, DNAJA2, NTPCR, KPNA2, PPA2, COPG1, C4A, MIF, CCT8, CCT6A, NPM1, LRPPRC, HUWE1, EEF1E1, ARPC3, MTX2, HSP90AB1, HPRT1, RTRAF, ORC3, DHPS, EIF4E2, RPS19, PRDX3, HADHA, PCBP1, PSMC3IP, TRMT112, NUDT21, HMGN2, DDX1, CPNE3, GSR, CAPZA2, PRPS1, HBG1, RPS25, CCT5, PRMT5, CACYBP, SNRPD3, SNU13, RTCB, BUB3, GLUL, TCP1, HSPA9, TRIM28, HSPD1, SLC25A13, MBD6, NUCLEOLIN, MTHFD1, TSNAX, ACTR2, ANXA2, SERPINA3, SEC23A, GSTM2, ASXL1, ARPC4, HNRNPK, VPS35, UQCRC2, NUDT16L1, TMPO, YWHAZ, EEF1G, ATP5F1B, PCBP2, GAPDH, AHCY, EMD, VIM, ORC2, KRT9, MTCH2, RPS5, RAN, PSME3, PDS5A, H2AC20, CAND1, TUBB, HSD17B10, MCTS1, DARS1, CAPZA1, C3, APOA1, SF3B2, CUL5, HNRNPC, CCT3, NME1, SNRPD1, APOB, SNRPA1, PPP2CA, RBBP4, HNRNPF, ILF2, C1QBP, MTAP, PPP2R1A, KRT1, ALB, FLNA, SLC25A5, YBX1, HMGA2, HNRNPH1, STOML2, YWHAE, KRT2, CBX3, XRCC6, GDI2, EIF4A1, SEPTIN2, H1-2, ARPC2, MAT2A, PTBP1, H1-3, HBB, KRT10, APOA2, PRDX1, IRS4, SRP14, RPS18, TRMT10C, PRDX6, DNAJA1, RSU1, VPS37B, RPS16, DDB1, VCP, SF3A1, EEF1B2, HBA1, CAD, CARM1, KHSRP, SMC2, H1-4, RIOX2, FASN, NDUFA10, ASXL2, EEF1A1, UBA52, PRDX2, HMGA1, SKIC8, CSNK2A1, VDAC2, RUVBL1, RPS3, RPS10, PRMT1, CCT2, DENR, HSPA1A, ASXL3, PDCD2L, ENO1, PARK7, NDUFS3, KPNB1, TUFM, ATP1A3, CCT7, ATAD3A, CDK1, HSPA8, PPP1CC, HSPA5, PARP1, SNRPD2, PHB2, ALDH18A1, ISOC2, HSPA14, VDAC1, EEF2, MBD5, TUBB4B, CLTC, ISOC1, DUT, ACTR3, NME2, PFDN2, HSPH1, PRKDC, PPIA, HMGN1, ACTG1, FARSA, H4C1, RCC2, SDHA, HNRNPA1, SF3B3, RBMX, EEF1D, RANGAP1, NDUFA5, WDR5, NDUFA8, HSP90AA1, HAT1, SEPTIN7, EIF4E, PHGDH, CNP, RPS7, RPL22, DRG1, RPL12, PAICS, DDX17, DYNC1I2, RUVBL2, ATP5F1A, PCNA, H2BC12, AFP, KRT6C, DNPEP, IMPDH2
